Source: Rummagene, which extracts columns of genes from supplementary tables. Genes are given as human symbols even where the study used another organism, and not in the table's order.

Genes (1570): SNAPC4, RPS7, SMAGP, LCMT1, CYC1, KIF1B, MCM10, FZD9, E2F6, P2RY2, NUP205, ANKRD46, GJB2, INPP4B, PUSL1, XPO5, EXOSC1, TUFT1, SACK1A, DAGLB, FCGBP, KIF24, GNL1, KRTAP1-3, TAF1D, LAT2, HS6ST3, FOXN3, IDH3B, GXYLT2, ATF5, XYLB, TRAP1, DOK3, PDE12, BAG3, ZFP90, FOXM1, PIGM, VIPR1, IMMP1L, TSEN15, DCP2, RGS9BP, ZHX3, SLURP1, NANP, CABP1, MASTL, CDK2AP1, PVALB, CNNM3, EXOSC4, SLC39A14, RERGL, TJAP1, DDX25, FIBP, STAG3, FAM43A, RIMS1, ANKRD45, KCNQ3, CYBRD1, DOK2, NECAB3, WDR4, SORD, LYRM1, TLCD3A, ABI3, TRIP6, PRR11, EIF4EBP1, SNRPC, BUB1, NIBAN1, SLC35B4, MYBPH, APRT, COX5A, ZFP36L1, LYG2, TMEM205, DYNC2I2, TARS1, CENPQ, CARS1, NUFIP1, SLC35F2, RPL14, KLHDC7A, ZSCAN29, PRRG1, PHB1, DNASE1L2, SHC3, PCLO, SLC1A5, MAP1B, NOLC1, COXFA4L2, RSL24D1, RGS12, RPUSD3, PLIN2, HJURP, AHCY, TRPA1, HSPA4L, GPT2, MCM6, SDK2, PNMA1, HIC1, DNAJC12, CNOT6, BPNT1, POLR1H, RPL6, ARMC3, CORO6, ESCO2, NUCKS1, PRC1, NQO2, RAB40B, PSMG1, RNH1, CDH13, DUS4L, CD300LD, FAF2, AMTN, ROR2, DDB2, WDR41, LMNB1, MUCL1, EPHB4, SLC33A2, AK2, NUDCD1, PSMB7, NT5DC2, ARHGEF12, PFKM, DYNC2H1, GTSE1, EPB41L2, OPLAH, AGPS, LARP4, TROAP, SGPP2, NME2, SPRED1, CCDC150, RPL23A, PCDHGB2, RPP21, PSMB4, MKI67, GTSF1, PTTG1, ACMSD, RPS26, FLCN, CEL, DCC, LONP1, CENPH, CDT1, MRM1, SPRR2E, TRHDE, ZC3H10, SYT6, PAICS, GPN3, OSR2, MRPL23, ING2, KIFC1, URB2, SOCS2, CIMAP1D, CCDC86, SNRPG, LAGE3, TRIM47, CDC25A, IL17F, SDAD1, KRT71, DHRS7B, DSG2, RAD54L, CTU2, CLNS1A, NENF, ADAT2, MTG1, ELOVL6, COPS5, GDF15, GPHN, SRRM4, UHRF1, DCTN4, STK3, ITSN1, IGFBP4, PLAG1, PARD3, POMP, QPRT, PRKD1, AASDH, DGKG, RNFT2, TMEM33, TIMM10, VAX2, MXI1, ECM1, COMMD4, ARHGAP11A, CKS1B, SLFN5, ERF, CLIC1, MRPS18A, MRPL12, PSAT1, TFCP2L1, EXOSC3, OTOS, SPTBN4, NUDT6, CD70, RRS1, CLPP, HMGB2, ATP5MC3, OIP5, FANCG, TMEM106C, MIF, EFNB3, LPAR5, BLM, CD244, DUSP29, RCOR2, ATAD2, DDX52, HMMR, ACBD6, SLC16A1, GTPBP2, YEATS4, NR2F6, NPL, MYO6, ENO3, EPO, CD151, LRRN2, BCL9, TRPM4, PRPS2, ZBTB3, OTOL1, GAD2, IMPDH1, ESPL1, CTSG, TNFRSF10B, PRL, MLST8, PLCH1, PROS1, LIG3, RAB26, NDFIP2, NDUFA6, FDX2, DHX32, FEN1, CIMAP1A, RPUSD4, MED6, RBBP9, CDCA5, ST8SIA1, LTC4S, DDX28, NUF2, SNTB1, LARS1, SMOX, DLX1, EIF5B, MVD, SLC61A1, TTLL12, SEMA3A, PPT1, NDUFAF2, POGK, INSM1, MRPS17, MAGI3, PRMT1, GEM, TFDP1, CNIH4, EXOSC6, PUS3, FGFR1, COIL, NIP7, DENR, HSPA1A, TFR2, KRT33B, MAT2A, CDK5RAP2, ATP6V1B1, ALG3, CNPY2, ISLR, SLC25A13, ICAM2, MVK, TTK, TRAIP, POLR2I, PCDHA5, MCM7, PHF23, ENTREP3, FBXO45, TCF19, MTBP, ECHS1, COQ3, PHLDB1, ZC3H18, TIPE2, HNRNPF, NCBP1, LCA5L, CAMP, PPM1D, SENP8, RFC3, VKORC1L1, UCHL5, NDUFB10, ZKSCAN5, TTC39B, SFTPB, ACO1, TBC1D16, TRIM7, INPPL1, KIF3C, CXCR6, GAPVD1, RAD51C, NPM3, ADAM15, MRPS26, RHPN2, CKS2, TYW2, NUP133, CEACAM18, FBXW8, MRPL37, MPDU1, RBM12, MEX3A, BRI3BP, LRRC14, PROCR, GLA, DMPK, RAB3IP, PARP1, SLC7A1, CDC34, AIMP2, FOXD2, LLPH, TIMELESS, PTPN7, TTF2, INTS2, DCXR, PLAT, BYSL, PKP4, MRPL52, ACACA, GPR17, PRDX1, RBMX2, SS18L2, CDNF, AVPI1, ABHD4, CEP55, PGAM5, COQ2, FAM187B, SF3A2, MED20, HPD, KLHL11, TMEM126B, MRPL50, RACGAP1, CENPE, SH2B2, NPTXR, MAPKAP1, BIRC5, OPTC, YIPF5, IGFN1, GFOD1, GCKR, GAMT, CKLF, CDH17, TNFRSF18, MPHOSPH9, KNTC1, INCENP, CENPF, SLC25A15, RPS21, SCO1, MPZL2, MRPS18C, TWIST1, SLIT1, NIBAN2, SMG5, CENPP, UQCRQ, OSGEP, FOXK2, HSDL1, FLAD1, LRPPRC, ACSS2, TOP2A, CHSY1, CHN2, POLR1E, HEPH, LDLRAP1, ATP9A, HCN3, ADO, PCOLCE, AARS1, MYO18B, BSG, PIR, KIF21A, RNASE9, GPX4, TRIM10, STK39, CENPI, CXXC1, CDC6, TLR4, TH, GPR63, YWHAG, SLC25A32, KIF20B, KIF23, EIF5A, RANGAP1, TIMP1, PRKD2, MADCAM1, FLRT1, SHMT1, SF3A3, SLC17A9, HSPE1, TULP1, TPX2, CSE1L, FANCE, CCDC149, PTDSS1, RFC4, CENPM, LIG1, MCM4, MRPL2, UNC13B, NPSR1, XYLT2, PSPH, CCNA1, MMACHC, KIF20A, PAN2, GPR84, CIT, NAT10, ABCC5, EBNA1BP2, GMEB2, IGFBP7, MRPS2, PDLIM7, BPHL, DNAH10, SRPK1, MC3R, E2F4, DRD3, HDGF, CDH15, CSTL1, CS, COMMD5, ALG5, ADSL, LIX1L, ATF6, TKT, TIMCC, RAI14, SPC24, CSN3, UBE2T, FRK, ESPNL, SH3BP5L, PDXK, BRF2, TMEM208, MTFR1, GAR1, PSMD14, TMEM44, ZFHX2, BAIAP2L1, SERINC4, WNK4, SDS, MUC1, BMS1, CDC42EP4, ANO4, LPAR1, SLC2A12, ALDH18A1, CDC20, ARSG, GIN1, HSPB6, LMNA, FHL2, H2AC12, NMRAL1, SACK1D, APEX2, GABPB1, SPATA16, PSMC3, MSI2, FUBP1, SRRD, COX4I1, VARS1, CCNE1, UTP20, DTL, KCTD9, LLGL2, TMEM92, PSMD4, SUV39H1, SMARCD2, SPRYD3, ARTN, PPM1L, NOC3L, RTEL1, CCDC87, DSCC1, TMEM97, HOXB7, ASGR2, PPP1R14C, MAPKAPK5, PSIP1, CLPTM1L, ARHGAP21, TIPIN, SIGLEC15, CBX2, ANKRD2, BNIP3, RNF168, ZWINT, MAP3K6, CLIP3, SLC25A4, DEK, MSH6, HCFC1R1, ROMO1, UBE2M, NSMAF, RIMBP3, METRN, EME1, BCL2, NUP155, CHRDL2, VCF1, CDCA7, SLC25A39, USP30, KPRP, STK36, HMGCS1, RNF20, CUL7, GSTP1, DYNLT2, DYDC2, SUMO2, NANOS2, EIF3A, PELI3, NAT9, ARRB1, CDH18, FARSA, FBXW9, NAT8, EXOSC7, KRTAP9-3, TBC1D20, AFMID, SIRT5, TACO1, ZBTB39, CHMP6, PIP5KL1, CAMK2A, UNC93A, SLC6A9, NFIX, GRIK3, TAF5, KRTAP8-1, LCLAT1, PIK3R2, HEATR1, NTAQ1, PAFAH1B3, ADORA1, AMMECR1L, CELSR3, CACNB1, PMPCB, XIRP2, CTNNAL1, PLXNA1, FANCD2, CISD1, IMP3, AKTIP, HLX, RNF181, NOP14, GALE, STYXL1, PRTG, ALKBH2, CHCHD1, JOSD2, NEK2, GFOD2, FAM163A, CCND1, TNF, GFM1, AURKB, CLXN, GOT1, PDF, TFAM, PMM1, MRPS22, CBR3, ERAL1, STX1B, DBN1, H2AZ1, TRMT1, PPAN, PTPRK, AARS2, CAMK2D, ATPSCKMT, APOOL, NR2C2AP, PSMC5, SYNPR, KCNQ2, KLHDC10, MRPL13, EMG1, TUBA4A, CSNK2B, ACTN1, NAE1, TMC4, RND3, HES6, SIX4, SETD6, MFNG, GZMM, RRP15, MAPK12, BLVRB, STX3, RASA4, SLC25A19, GINS2, TNPO2, TRAPPC4, H4C3, SLC19A1, DHRS11, RUNX1T1, HOXB5, ETS2, FADD, HSPA1B, RASA2, RBM18, SLC24A2, ATOX1, H4C2, DACT3, PCCB, NME1, RFWD3, SPRN, SERPINA12, EIF4E2, POU4F1, RWDD1, PTGFRN, ITGB3BP, PSME3, DSG4, LCT, ASF1B, BCL2L12, BLTP3A, TRPC7, MRPS7, H4C6, BEND3, RECQL4, SESN2, GLI3, FAH, UTS2, FBXO43, MIOX, RGS16, ERO1A, PANK2, PNLIP, UNK, RNF34, SAE1, MCRS1, ARL2, ACD, DENND2B, MYO19, CYP2E1, MB, LYZL4, SV2C, FARS2, PKN3, ATP2B2, STIL, LMOD1, NDST1, CCDC124, H3C2, MRPL47, MEX3D, SUOX, EARS2, DUT, TOX, TATDN1, TNN, PRDX2, RGMB, EEF1E1, AIFM1, UBAC1, ACY1, TLCD5, TRIM25, S1PR3, UGDH, MS4A12, PRIM1, HOMER3, TYRO3, KIF14, VPS37C, TRAF3IP2, CD38, RPS6KB2, CDCA4, BAIAP2, NIT2, WDR74, PTPN11, KCNK12, DIABLO, CSPG4, CMTM4, RASL11B, KIF21B, MIXL1, NCAPD2, TDO2, NLGN2, DHRS13, FBL, ENAH, SPATS2L, ACAT1, YIF1A, NINJ2, CMTM1, FIZ1, NQO1, RSAD1, ANKRD35, NSMCE2, DCAF10, SPNS2, PRUNE2, AURKAIP1, NKX2-1, GPSM2, RNGTT, NUDT16, IFITM5, WDR3, MOV10, SHMT2, XPO4, POLR2J, GINS4, ZC3H8, SPRY2, CAPZA1, CAPN13, PER2, ADSS1, QTGAL, LY6D, AKAP7, BAG2, MICAL2, THAP4, GRPEL2, MYH13, E2F3, EZH2, CADM1, E2F7, RAVER2, EMP1, PRPF40B, GMNN, PTCH1, EPHX1, PANK1, AHRR, TRIP13, PCMT1, STX1A, RPUSD2, SNAI2, VRK1, SSU72, PRSS2, SCAMP1, FCSK, UBE2C, GADD45GIP1, MED28, POLQ, CDCA3, PIGU, PDLIM1, RRM2, TRIM29, ABCB9, PRMT5, CKAP2L, PLD6, GATC, LRRC20, F11, PGP, DDX55, TUBGCP4, BCAT1, CHST7, RGL1, PFAS, MRPL48, ABHD5, DKK4, RPL13, NEK6, NIPSNAP1, ZFP37, MNS1, NPFFR1, ZMYND10, RFC5, KAZALD1, ATP6V1G2, MRPL46, PRICKLE1, ASL, ANKRD9, SLC39A3, CCNG1, TYMS, ATAD3A, FBXO31, PLOD3, SDF2L1, EIF1AD, ASS1, TMEM120A, DNAJC17, MRTO4, CCPG1, FRAT2, TNNI2, GAL3ST2, GTF2F2, NUP43, KIF11, BSCL2, NDUFA8, CEP70, GADL1, UBE2F, GPR82, GTPBP3, FAHD2A, KNG1, FBXO36, ITGB7, CDC25C, NCAM1, PLAGL2, KIF15, POLR3B, ZMAT2, ADCY9, CLCN4, TLN2, ERLIN1, CIAPIN1, PRDX4, MRPS9, ACTA2, NUDT15, TAFA3, B4GALT5, FCRLA, ADARB1, GCAT, TLR3, RABEPK, PHACTR3, SLC35E4, LSM2, LRRC59, TMEM120B, WDHD1, TMC8, NUDT5, PI4K2A, FKBP11, SEPHS2, PSMD7, CENPB, PHLPP1, ZNG1A, TIFA, RASGEF1C, TSPO, TXNDC12, BASP1, CAMK1, SNX8, RHBDD3, MRPL38, PTPRG, KDELR3, TMEM79, PSMF1, ACTR6, B3GALNT2, GAD1, CAPN9, SLC41A1, KCNH5, EPRS1, RPIA, NFXL1, FRMPD2, B4GALNT1, CDC23, TMEM11, PRNP, POLR3C, CREG2, ARG2, GFRA3, MTR, UGT3A2, PPRC1, MRPL15, SPINK4, KIF22, CHEK1, BCDIN3D, SATB2, EIF2AK1, CEBPB, CCNB1IP1, NUSAP1, ZBTB9, GALR3, RXRA, TOMM40, DTD1, CPSF2, BEST3, LUZP4, MYL6B, USH1C, MTA3, SKAP1, ZBTB7C, PSMA4, SLC29A1, JPH1, HELLS, DRAP1, CLDN7, TPD52, MELK, PIF1, WDR76, SDHAF1, ICAM5, MRPL22, ZBTB12, ZWILCH, NSUN2, CALML4, LLGL1, FXR2, YDJC, TUBA8, MCM2, MYBPC2, ZBTB42, PAX6, RNF144A, RND1, MTHFD1L, YARS1, HEMK2, SLC39A8, TSLIG3A, CDK10, TTC27, PTGER2, WSB2, C1QL4, H2BC14, CFP, CSTF2, TMEM135, PHF13, DKC1, SKA1, RPF2, PLEKHH3, PLOD1, SLC7A6OS, UNG, PTGIR, TESC, DTNA, CNTN1, RPA2, CCT4, DNAAF10, POP1, CCDC77, CENPN, MRPL35, RFC2, CYP4B1, FCRLB, GPN2, PSRC1, CCNB1, MRPL20, RRM1, MYLK3, SGTA, ADAP1, INHBE, PBK, VEGFC, LMBR1, CENPA, PTPN12, POP7, C2CD2, XRCC3, RAPGEF5, SOBP, SNRPF, UBQLN4, PGRMC2, SRXN1, WDR62, SFXN4, SAAL1, KRT75, MCTS1, CCDC127, CENPV, RARS1, EPAS1, CNKSR3, CYP27B1, MYC, SLCO4A1, BIVM, HDDC2, PEX7, SIX5, CASK, BUD31, NUP37, CCDC68, TPK1, NLRP6, TRMT61A, IFRD2, SLC6A6, PUS7, ABCC4, TMEM145, CEP72, PSPN, NOB1, CHAC2, ETFB, METTL1, NCALD, PLAUR, FZD2, SPATA20, CCL24, TK1, H3C3, AGAP3, IRX5, CARHSP1, LGR4, LSM4, PPA1, HAUS8, NCAPH2, KIF2C, ELMOD2, PITPNC1, CDK4, UPF3B, ERC2, ZKSCAN3, GSR, NKD2, CHD7, MRPL14, CATSPER3, TSPAN17, DVL2, UQCRH, JAKMIP3, THG1L, NFIL3, RAN, FGF14, TUBD1, CCNF, PPIH, PCGF2, DDRGK1, PLK1, HOMER2, FBXL20, DDX11, IL4I1, DPH5, SCG5, CD72, EIF3B, PFDN5, PSMG4, NDUFS7, DYNC1I1, MNX1, CPLX1, RASD2, TUBA1C, CD300LF, DDN, H2AC13, UFSP2, CPA6, PIWIL2, PECR, MRPS23, SPHK2, MRPL24, SMUG1, DHODH, EXO1, MRPL10, NSFL1C, NCAPG, RPP40, RIN1, CTCFL, POGLUT2, UBR5, ECT2, MLLT11, MND1, KCNN2, LDHB, ARHGAP5, NFE2L1, SERPINA6, E2F8, RBM28, SAP30, TNFRSF4, SOX12, DNAJA3, NR1H3, BRCA1, RTN2, STYK1, PABPC4L, GTPBP4, LTA, ZBTB7B, RCBTB2, EIF4E, ZDHHC11, SORBS3, SGIP1, FASN, TRIM36, PKMYT1, PKIB, RANBP1, CHAC1, YARS2, COL15A1, GMPS, VPS53, ALG8, HDAC1, OPTN, MAPK6, PTCD1, ADRM1, LRP5, UBXN8, IPO11, KLHDC4, PRKAG3, ONECUT2, PLK4, RRP7A, PMPCA, NARS1, BCKDK, CD300C, SLC16A3, SMYD3, CDCA2, CACNB3, EIF3C, PRAMEF20, U2AF2, IPO7, HPDL, UROS, METAP2, FAF1, FANCI, MTHFD2, CDH8, NUDT3, DOCK5, TUBA1A, FAM162A, SUZ12, CSRP2, PTGES2, TOPBP1, NFIC, MAGOH, SMNDC1, ADAMTS18, NDUFB9, GPR68, NLRX1, GLIS2, AGRN, AURKA, CPS1, ZFP64, GGH, ATP5MC1, GART, IFT56, ZMYND19, CPAP, ASB13, ERI3, MLPH, COG4, ETV5, SLC25A23, ERCC6L, LAS1L, ETV1, CNOT12, BRD7, HARS1, PROZ, CHAF1B, SPRYD4, NOL3, COX8A, DNAI7, ZC3HC1, SLC5A5, DDX10, DDX20, GCSH, PELO, RBM14, CCNE2, MACROD1, PAQR4, BOLA3, DARS2, SLA, XK, DONSON, CYB5R1, LAMA1, NOL11, CCDC51, DLGAP5, AQP7, NT5C, SLC29A2, EEA1, SNX21, SDCBP2, DEGS1, KANK4, RAD21, GTF2H3, PPM1E, GPATCH4, PARP2, RAMP1, TBL1X, FBXL18, FOXD4, ATP5MF, PPIL1, GMDS, RNPEP, SARS2, ATP1B3, MAK16, NXT1, MRPL17, CUL1, NDC80, TRIB3, GBGT1, COX10, TOMM34, HSPA4, WNT10B, NDUFV3, SLC1A4, ITPKA, SYMPK, VEGFA, FITM2, GMPR, ATL2, WNT1, PLEKHG3, NLRP3, SLN, ST13, SPRY4, FBXL6, PPP2R2A, SMYD5, LEMD1, NLE1, CHRNB2, CCNA2, MSH2, FKBPL, CDKN3, LYAR, E2F2, FGF8, PKD1L2, MTHFD1, AKAP14, SMC2, COMTD1, H2BC11, RNASEH2A, GTF3C2, SLC25A44, MRPL27, UAP1, NKIRAS1, LCE6A, EDC4, LY6G6D, SPC25, SHCBP1, PRPH, CCNB2, LDLR, PLA2G4F, GEMIN6, KCNIP2, FKBP4, RAB3GAP2, PHETA1, ATG7, CHCHD6, MLYCD, TXNDC17, CYB5A, POLR3GL, RPL39L, TIMM23, POLR2F, DDX39A, PPP1CC, NDUFB11, H4C1, SGCE, LTBR, ASPM, KLHDC3, WDR18, IGF2BP3, CD33, STK33, TERT, FAM186B, CHCHD4, ADAMTS16, MRPS18B, ODAM, PCK2, VPREB1, LBX2, SLC26A4, SPIN4, HEBP2, SLC37A4, GABRA3, H3C8, SRM, RPA3, TSEN2, BZW2, RLN1, TMT1B, NDFIP1, H1-7, FILIP1L, KASH5, IL23A, GEMIN4, KHSRP, MTA2, TTLL6, PALB2, NKAIN2, MIX23, PRLHR, ZSWIM1, KCNK6, ALDOC, CDC26, OCA2, TNFRSF12A, TST, CLIP2, RPRD2, PFDN4
Column: 41467_2019_9710_MOESM5_ESM.xlsx-Sheet1-Unnamed_2
Caption: In order to elucidate the molecular mechanisms underlying the pathogenesis of MYC+RUNX**2**  Supplementary Data 2

Genes (1192): ZFTRAF1, CD68, DAPK2, HTR3A, USF2, RCVRN, FAM193B, PILRA, ADAP2, CMTM6, MTSS1, USP9Y, KANK1, SNX19, SEC23A, AP2A2, ARMCX6, TRIM14, NCOA4, TSC1, STAT4, EP300, FYN, CDH1, TMEM25, TSPAN13, S100A6, RBP7, TRIP12, UPP1, XKR8, PTPRE, ASPHD2, KMO, CTSF, GPC3, MKRN2, B2M, LIPG, LY6K, SYAP1, PCSK7, TRIO, CCND2, ABHD15, DRC9, MAP3K14, DAPK1, FPR1, MYO7B, RAF1, DPP9, ZFP14, LEP, ADCK2, TAX1BP1, MAP3K2, APP, CHST13, CTSS, LAD1, GBP5, ENPP2, PTGS2, FYB1, TMEM225, BSDC1, MVP, LAPTM5, PROC, CREBBP, SESN3, HSPB9, TRAF4, AKAP13, MACROH2A1, SNTA1, ACSBG1, CENATAC, SND1, SELP, SLC4A3, SERPINE2, PRKAR2B, UBE2L6, NHLRC3, ADAM19, DNASE1L3, B4GALT1, IREB2, CAMTA2, MTX3, TK2, PTPRS, TBC1D4, SLC46A2, FBXW4, TLR9, MAG, ARHGAP24, FCHO2, CAPN3, ALOX5AP, DENND5A, KCTD18, SNX9, SCT, SPSB3, ZDHHC17, ROBO3, GSDMD, RGS6, KBTBD2, RASSF4, PRDM8, NECAP2, TBC1D9, NXF1, ADRB2, SPG11, ADHFE1, ATP8A1, TRIM8, ZFC3H1, MMRN1, ZNRF2, ACAD11, TBC1D8, RBM15B, CHRAC1, NADSYN1, UBQLNL, BTG2, MNT, LBH, LRRC26, ADM2, CTSB, RABAC1, TNFSF12, SASH3, BEND6, TRO, DUSP1, CD69, EPHA2, CLK4, TRIM38, C1RL, CMTM8, KYNU, RAB4A, IFT38, NOXA1, ACTR2, USO1, LRP1, STAMBPL1, TTC12, TGFBI, CDKN1A, ANKRA2, PIGS, MTHFR, CHD9, ST3GAL4, SCN1A, STOX1, TSC2, UGCG, PPARA, RHOB, PHEX, TSPYL5, ATP2B4, HSD17B11, ELMO2, JAKMIP2, OTULINL, CAPN5, CLEC4D, PHLDB2, IGSF10, VPS8, SYTL4, SERPINF1, OLFML2A, TCF4, IL11, NUDT11, TMEM106A, CYP2U1, IFNAR2, ZFHX3, AMZ2, MARK3, HCST, TNFRSF1B, RNASE6, DUSP8, NKTR, RILPL1, EDEM1, DGKQ, IFFO2, KIF13B, MTMR14, NR5A1, FUT4, IL16, FES, GAPT, TTYH2, BST1, AFM, CXCL10, MAPRE3, CSF2RA, TSPAN9, AP3S1, GLCCI1, ZBTB20, HEMK1, OCRL, ARPC5, P2RX2, ITGAX, DHX40, TENT5A, FBP1, CD93, YPEL1, TCF7L2, PTPRM, SLC44A2, ANKAR, SYT11, CPNE1, MANBA, RGS1, NPHP3, PELI1, PPP1R14A, PPP1R15A, ASAP2, DNAJB7, DNER, FGF20, CCBE1, CCL3, MARCKS, SRGAP2, MAGEA3, PIP4K2A, CEBPA, GIMAP6, PPA2, ENTPD1, ELL, ZFYVE26, NAGA, IL18RAP, MAN2B1, EPB41L3, ST14, CD37, RENBP, RGS18, DLGAP4, SH3BGRL, NAPSA, CASD1, FBXO15, SLC9A5, IDS, SIK1, ADAMTS17, FGFR3, RAB15, FBRS, MTM1, DOP1A, IRF7, ARHGEF6, HEATR4, SERPINI1, DNM3, BIN3, EIF1, KLF13, ATP13A2, IFIT2, DCST2, BEX4, DYRK1B, C1QB, HERC6, SLC15A2, ITPRID2, CD302, SAT1, CD53, CITED4, ZC3H12A, FZD3, POLD4, HIPK2, ITPR1, PANX2, AGER, SLC25A34, GPR183, DEDD2, CD6, TAMALIN, SHD, RAB11FIP2, PIM2, TES, DBNDD1, GPBAR1, RGS7, PPM1J, FOXA1, KLHL15, NPTX2, ANPEP, PARP9, MYO5C, CTRC, GNAS, LIPA, CSGALNACT1, GNPTG, BCAR3, P2RX1, SMARCA1, PDE4B, CBX4, DCP1B, CCR2, PIAS1, JSRP1, CIITA, TRPM2, ATP11B, UBE2A, EPHA1, RNF144B, SNX22, GIMAP8, CMKLR1, UBP1, JAM3, CHMP1B, OAS3, COX6A2, ESD, CSF1R, DAPP1, CCR6, ATP6V0A1, PHF20L1, GZMA, BLK, PRSS36, CD74, STAP1, CYTH1, IFIT1, FGD2, SETD2, TMEM80, CD247, MMP15, CPN1, POLB, CCDC117, GLCE, MAPK8IP3, SLC43A2, APBB1IP, ETS1, SAMHD1, SLC2A6, VAMP2, DYRK3, L3MBTL3, RECK, ANKRD29, IL2RG, FURIN, LYN, EVI2B, RIN3, VANGL2, CSF3R, KRTAP22-2, VPS39, SERPINF2, ATP1B1, MYO9A, MATK, ARHGEF10, PNPLA7, MTF1, ZDHHC1, PDCD7, GALNT3, CHAD, NFKBIZ, TMEM51, PRKCB, TGFBR2, VAMP5, PNRC1, TSKS, SRPRA, SLC25A42, ZFP28, N4BP2L1, GBP2, H6PD, ARF5, NOTCH2, VCAN, SCAMP5, ARHGAP30, SRC, LENG8, SACK1H, PNOC, IGFBP3, HAPLN3, NR1H2, CEBPD, PACSIN1, JUN, MAGT1, RAB11B, IGSF8, CHST15, MED12L, NCOA1, IL18BP, PLEKHG1, TRPC1, BCL3, SLAIN1, ARHGAP17, ZFP30, CCDC107, A4GALT, DHTKD1, TBX19, CCDC50, WFS1, CYP46A1, SYT5, SLC9D1, CYLC2, JAZF1, NEK11, NPNT, SLC11A1, PTGDS, GNPTAB, KRTAP10-4, ECSCR, RNF213, PLA2G2D, ISG20, PECAM1, SMC6, INSL3, PKIA, KCNK10, SP110, LRCH3, POPDC1, TIE1, NOTCH4, GNA11, GNMT, LY6E, DPPA4, HAMP, TDRD1, LY9, TMEM9, DMTF1, OSBPL10, SH3TC1, CIB2, ARL6IP1, FEZ2, SEC24C, VAMP1, SLC25A29, SLC6A16, PDCD4, GRN, PHC1, LDOC1, FGD3, SLC40A1, CAPN11, RAB39B, SERPINB9, DRD4, CRYM, NPC1, KHNYN, PPM1M, TUBG2, PARP11, CLEC4F, ZDHHC19, APAF1, CRAT, IGF2BP2, TNFAIP2, NRSN2, MAP1LC3A, CD47, DENND4B, TRAPPC9, PTPN18, NBEA, PTCRA, PIK3AP1, AHDC1, CCDC148, CHMP4B, WDR49, SLA2, ZFYVE27, LCOR, TXNDC11, LANCL1, DNAH1, SERPING1, ZMYND8, MYADM, ZFP36L2, HYOU1, PIP4P1, GGA3, WDR47, ARSA, ARX, SLC41A2, RAB32, CTSO, TXNIP, ARHGAP9, CCDC88B, CFLAR, RAB11FIP1, SPON2, PLEKHA1, RRBP1, VEGFB, ESR2, NAP1L5, CLN8, SLC4A8, SALL2, OBSCN, YTHDC2, JAK2, ARAP3, CALCOCO1, PLAC8, PLA2R1, RET, CRTC3, DNAJC4, IL12A, TBXAS1, F13A1, DOCK2, ODF2L, STAT5A, CD14, RIN2, TNFRSF13B, MAP1A, CUZD1, ABCA1, PRAM1, KATNAL1, KCNH8, DPEP3, BCL11A, LTBP3, RGL2, CPNE3, LAIR1, CILP2, COG3, PPP1R13B, FSCN1, DNAJB9, SNAP91, CCDC146, ABCG2, SORL1, TMEM123, GDPD5, SH2D3C, TRIM52, KAT2B, TCIRG1, MKRN3, TTC21A, PHKB, FUT7, DMC1, SASH1, KRT73, CLASP2, APCDD1, RASSF5, COBLL1, MAMDC4, FMNL3, IL27RA, DACT1, CREB3L2, ANKRD44, CNTNAP1, CDRT4, PLEK, TLR5, SELL, OFD1, RPH3AL, SLC22A17, HS3ST1, MX1, PSAP, HPS1, TREX2, COL18A1, TRMT2B, PNMA8A, H3-3B, DUSP18, PRKX, CSF2RB, SIDT1, ZFP3, CACNA2D4, ARAP2, PIWIL4, IFITM3, SLC25A35, TBC1D2B, SOCS1, PSD4, H1-2, NGLY1, TEX12, NACC2, CCDC17, ARF1, COL24A1, CD7, ARMC5, MPPED2, ETV6, TMPRSS13, ZZEF1, DHX58, SNX15, ENG, FOS, AHI1, UBR4, CTSC, GABBR1, EPSTI1, EXOC6, PHC3, IQGAP1, ADORA2A, SEC61B, SCNN1A, LRRC8D, IMPACT, IFI44, GSX1, TOX2, JMJD1C, PEX6, PODXL2, CERT1, FNDC3A, UNC93B1, TOR1AIP1, TMEM176B, DACH1, TRRAP, RGS2, PZP, STARD5, ARHGEF4, SECISBP2, LDLRAD2, TUBB1, ACTG1, VIPR2, CD96, RNF31, TGFB3, ARHGAP25, ITM2C, CSNK1E, ASPNAT, SLC35D2, FCHSD2, HK1, SLC37A1, SAMD9L, HIVEP1, KCNMB1, MGAT1, CLK1, SERINC2, SLC5A8, RAB2B, DTNBP1, AP2M1, RTN1, LEPROT, NPC2, TIAM2, CLEC12A, STMN3, ALDH5A1, OGT, GPM6B, SLC46A3, RAPGEF1, RASGRP4, GNG7, KLHL6, TTC14, PRR5, ELF3, SLC16A5, GLIPR1, SLC15A3, CTSW, STK32B, SAP130, SKAP2, SDCBP, CLCN5, NDRG1, EPHB6, KLF6, RNF19B, SEMA4F, RASD1, FGFR2, YPEL5, B3GALNT1, ZIC2, SRP14, CSRP1, JUNB, NFE2, CXXC5, TLE5, WDR37, TATDN3, NRP1, SH3BGRL3, MMP11, OOEP, CCNL1, COMMD6, IKZF5, MSRB3, KLF2, UBL3, CCNB3, PEPD, GPATCH2, ARRDC2, SNCA, SGPL1, RUNX1, HVCN1, HEATR5B, PTPRO, ATF4, EXOC2, PRKCD, STXBP5, VHL, CCDC152, SLC18A2, CYB561D1, CBR4, ARHGAP1, PELI2, HERPUD1, PHF21A, SATB1, SRGN, GRAP, MYO1D, ATP6V0E2, PRKCH, SPIB, XAF1, BTG1, CD164, GALNT11, SRPK3, RIC3, NLRC3, CHKB, PBXIP1, LRRC36, ELF2, C8G, RIMS3, CX3CR1, MGLL, FAM167A, LCN12, TACC1, NDN, RAC2, ARID5A, KDM5B, CD83, CAT, UAP1L1, INO80D, PAPLN, PTH2R, ALCAM, CFC1, STK11IP, FBXO44, TBC1D14, TPP1, PMEPA1, CDH23, SVIL, DUSP23, GIMAP4, TLR1, TCEAL3, DUSP5, GZMB, NYNRIN, DOCK1, ITPR2, SLC67A1, SH3KBP1, RCBTB1, STAB1, SLC9A9, GPR142, AR, CYYR1, UBC, GLDN, DBNL, DIPK1B, DENND4C, LILRA5, LASP1, OSBPL5, ARHGAP27, RRAGC, CR2, CD36, IRF9, DNAJA4, TCP11L1, CYTH4, TM9SF1, LITAF, LAMP2, ABCA2, CXCL9, RASSF8, ABTB2, IAH1, ARRDC5, ARHGAP12, PHF2, SLC15A4, ITM2A, ZMAT1, SCYL3, IQSEC1, PLEKHG4, EGR1, IRF2BP2, CRAMP1, WDFY2, IDUA, IL18, FGL2, CD300LB, NOD2, PFKFB2, CXCR5, LY6G5C, GRAMD1B, FAM168B, OCIAD1, SCARB2, LRCH4, P2RY13, SLAMF1, TSPYL1, SH3D19, SHANK3, ZMYM2, VPS45, SLC2A8, SPHK1, CACNA2D3, EMILIN1, PIK3CD, SPINK5, SOX18, CD3D, GUCY1A1, ZCCHC7, TSC22D3, SETBP1, S100A9, CTSH, COCH, TBC1D5, SLAMF6, MAFB, PNMA3, COBL, ZC3H7A, CHST10, AKAP10, CD4, LMF1, TUBB6, SPOCK2, SOX10, SUMF1, ALDH3A2, ZXDB, TMED10, GADD45G, REC8, PSTPIP2, RCE1, TBC1D10C, ST3GAL5, CCNDBP1, KLF11, XBP1, QRICH2, ANTXR2, LIME1, C2CD4B, TYROBP, SMPD3, KRT5, UFM1, MXD4, RAB1B, ITIH4, RAB4B, ST6GAL1, MYOT, LYSMD4, SLC16A12, H2BC21, MYD88, SERPINI2, KIDINS220, CNTNAP2, ATL1, SIPA1L2, PLAGL1, SCML2, RAPGEF2, FLVCR2, CD163, TRIM6, ZDHHC2, STAT3, FOXO3, CTNS, KBTBD11, CCDC102A, FLNB, WNT9B, TCEAL8, RHBDF2, ATG4D, SLC25A45, CASP4, ADCY4, CYB5D1, NOTCH3, BTBD6, TEX2, MGAT4A, IRF8, SNAPC1, SPATA6, PTPRC, M6PR, SULF2, BAIAP2L2, IFNA1, CDKN2D, TPST2, CCNT2, CCR1, GRTP1, MYOM2, RNF24, GSPT2, JAK1, CFD, VWF, ADPGK, PNLDC1, F2R, ACSS1, LZTFL1, ALOX5, PTK7, SCHIP1, PLD4, SCRN1, CLMN, CLEC7A, OSTM1, LCP2, DOCK10, COX16, NRBP2, KIF17, MKNK1, SENP6, LNX1, RALGPS1, FRMPD1, ZC3H12B, ZDHHC14, ORMDL3, DNAJB2, MEGF6, PLEKHM1, LRGUK, KRABD3, GAS6, SLC44A1, OAS2, STAT1, PTPN22, BEX2, ECHDC3, MBD1, TAOK1, TMCC1, YPEL3, CUX2, SLC66A3, PLA2G10, STAT5B, SEMA3C, ZMIZ2, TLR7, ZMYND15, SCARA5, TEAD2, PARP12, BLNK, SLC4A5, USP32, ACCS, SEC61A2, NPR2, MLLT6, MEIS1, ATP9B, MIA3, ARK2C, NFKBIA, S100A8, CBLN3, ARHGAP20, MAP4K4, IL10RA, IFI35, SERTAD2, PSMB9, MICAL1, STK17B, CLIC3, ARPC3, SLC7A9, DCAF6, IL3RA, VASH1, TMEM170B, TLL1, IL18R1, CD180, CXCL16, ULK1, NCOA7, CDYL, SLC22A5, KLHL8, CXCR3, GJC1, TMEM71, TANC2, OPN3, C5AR1, CMTM3, EXT1, ACAP2, CBLB, SYK, PTPN1, ACY3, ANXA6, MAP3K8, PNPLA2, MX2, GSTK1, RPS6KA2, ASAP3, MED12, TMEM63A, DOP1B, WNT10A, DMXL1, PAFAH2, GM2A, SELPLG, KCNA5, PCMTD1, GHRL, MAPKAPK2, ABHD6, FAABTP, ZFP82, IQGAP2, PLS3, DPYSL2, MYO9B, TRIM45, CLEC2D, PRKAG2, FBXO38, SERTAD1, AKR1D1, LOXL4, ADCY7, TNFSF13B, DNM2, EPHB1, HERC1, DTX3, DDX60, ARMCX1, CD52, EFHC1, BRSK1, GSN, BNIP3L, LGMN, AEBP1, KIF7, SCN9A, RELL2
Column: 41467_2019_9710_MOESM5_ESM.xlsx-Sheet1-Unnamed_3
Caption: In order to elucidate the molecular mechanisms underlying the pathogenesis of MYC+RUNX**2**  Supplementary Data 2

Genes (194): HELZ2, IGFN1, TPTE, SIGLEC6, EFEMP1, SLCO4C1, ABCB5, SPACA3, IL18BP, ITGAX, CD40, FOSB, PKIB, NGFR, GATA4, GLB1L3, STRC, SCIMP, ENTPD1, ABCB4, NQO2, TGM5, HRH3, ATP8B4, CLCN4, SAMD9L, OAS2, BFSP2, APOC1, HDX, KRT83, MYO1D, ADIRF, FGR, MPZL2, APOL6, ARHGAP22, IGF1, FOS, SP140, HIC1, PARP9, CYP1B1, CD1C, RNF24, CD244, CFP, MX2, ISG20, TNFAIP2, AIFM3, ASB2, DAPK2, DYNLRB2, CA6, KIF5A, RPRM, NR1D2, BIN1, PPP1R18, IFITM1, ITGAM, IFI44, CLEC4A, GHRL, FAM25A, PALLD, PCDH1, SASH3, NUTM2G, RAB6D, ZNF366, SIGLEC10, ASGR2, FCMR, MX1, POLL, SOWAHB, ARMC2, MCHR2, C1orf162, LFNG, PCSK5, IFI44L, ADGRL3, EEIG2, ZBTB46, FGFBP2, LBH, SIGLEC11, EPSTI1, COXFA4L3, KIAA1549, DMAC1, ISG15, BATF3, ITGB1BP1, PPP1R2C, EMP1, RIN3, SLAMF8, TCTN2, THBD, HIVEP3, RTN4R, CC2D2A, MAN1C1, HDAC9, GPR35, ACVRL1, MMP12, ACP3, TNFSF12, PTPRK, CD6, CST7, MRC1, NKG7, IGSF5, MYOM1, ADORA3, IRF9, CFH, SYCE3, ECPAS, PIGR, CCRL2, ERO1B, CEACAM16, EMP2, GPR68, OR52M1, IFITM3, IFIT1, RPL3L, CALCRL, GALM, LRG1, ASGR1, PSG3, IFI27, TENT5A, MARCHF1, RGS18, ARSJ, S1PR2, H2AJ, CIB4, LY86, IFI6, RTL5, VSIG4, PLEKHN1, ARL13A, NFAM1, STAG3, AQP1, SLC37A2, OASL, CCR7, DAAM2, IRAG1, HMOX1, CTRB1, MYL2, ABI3, FCRL6, GNLY, AIF1, KIT, CYP2S1, LAG3, DHRS3, PLEKHH2, SIGLEC14, RTL6, BCAR3, ABHD8, GFRA2, ENPP1, STYK1, PRAMEF11, MINPP1, PHLDA2, FSCN1, S100A3, TBX18, HNMT, GPR34, ARMC3, MS4A6A, TAS2R30, CLEC17A, SCARF1
Column: 41467_2019_9710_MOESM4_ESM.xlsx-Sheet1-Supplementary_Data_1_List_of_up-regulated_genes_and_down-regulated_genes_in_RUNX2_KD-CAL-1_cells
Caption: growth of BPDCN, we analyzed the gene expression profiles of two distinct RUNX2 KD CAL-**1**  Supplementary Data 1

Genes (86): SHROOM3, PTCRA, TDRD1, CNFN, POM121L12, CORO2A, SCARA5, ACER1, CD28, PRDM13, AADAT, SOX9, DPF1, AEBP1, BMP7, SMOC1, ZNF695, RPS4Y1, TLR9, PLA2G5, RNF175, RAB40AL, EIF1AY, RNF223, TRPV4, PTPRR, SPATA45, UGT1A6, ASS1, CNTN6, FAM187B, EPB41L1, UMODL1, SLC22A8, KIF17, SLC11A1, IL17C, GZMB, CHRNA4, MRO, EYS, ARHGEF18, SIDT1, S1PR3, TRPM5, JAM2, IGLL5, SERPINA6, MAP1A, SP7, FAM221B, SPINK4, NEK8, COL1A1, PLXNA4, RASGRP2, ECHDC3, DOCK9, TMEM210, TAAR2, FAM180B, ACBD4, SH2D2A, GASK1B, CSF3R, GSTA4, CXCL12, IGFBP3, SEMA4G, COL14A1, SORL1, ITGA9, OVOL3, CRHR2, NAALAD2, KCNH2, RPS4X, DEFB125, RGS7, SLC23A3, PLCH2, CA1, SYNPO2L, ITIH1, WNT10A, CDK5R2
Column: 41467_2019_9710_MOESM4_ESM.xlsx-Sheet1-Unnamed_1
Caption: growth of BPDCN, we analyzed the gene expression profiles of two distinct RUNX2 KD CAL-**1**  Supplementary Data 1

Genes (131): MYL4, PHLDA2, RTN4R, HRK, IFI6, OR5K1, CCDC144A, INTS6, ATM, NRG4, LBH, DNAH5, SP140, PPP1R18, C10orf53, SLC37A2, CTRB1, ABI3, BRD3, APOL6, FGFBP2, STYK1, DPYS, ECM1, IL7R, DGKB, GRIN2D, FLNA, PALLD, TMCO2, CD244, CST7, ISG20, ACVRL1, GNG11, OSBPL6, IFI44L, TNFSF12, ELK3, PRSS23, ERO1B, ZNF467, CCRL2, SCYL2, ASGR1, MYO1D, HMOX1, ACP3, CD24, GPR35, ANTXRL, S100A3, OSBPL10, PARP9, ADAM23, AMOTL1, ABCB4, ALX4, CKMT1A, SOCS3, MB, CLDN4, RNF225, LAG3, DRD1, TENT5A, MPZL3, SCIMP, EPSTI1, CCSER1, IFI44, OR9G9, AQP1, TEX47, ENPP1, CYP1B1, DACH1, PLCD4, BIN1, CYP2S1, CCDC175, UBASH3B, MPDZ, LSR, PZP, FRG2B, IGF1, MPZL2, HERC6, MAN1C1, GRIP1, NTS, IFI27, SPECC1, GRAMD2A, ARHGAP22, DEFB107A, MGAT5, LBP, EPB41, EEIG2, GPR34, ETV3, ITGA7, SLC48A1, ARHGAP42, ITGAX, GNLY, FCMR, ANXA1, SEZ6, EPHB3, AIFM3, CCL17, AWAT1, OSGIN1, OASL, CARD9, ADAD2, CNTNAP2, SLC5A12, PIGR, GJA8, LRG1, MX1, LAMP3, KIF12, NKG7, TEX55, PLEKHN1, DDX60L
Column: 41467_2019_9710_MOESM4_ESM.xlsx-Sheet1-Unnamed_2
Caption: growth of BPDCN, we analyzed the gene expression profiles of two distinct RUNX2 KD CAL-**1**  Supplementary Data 1

Genes (33): IQCJ-SCHIP1, RNF175, TDRD1, NAALAD2, CD28, NRG3, MRO, WNT4, RRM2, RPS4Y1, SHROOM3, BCHE, COL1A1, IGFBP3, CNTN6, SERPINE2, CASQ1, SOX9, AADAT, HKDC1, PLXNA4, IL40, PTPRR, CDCP2, KREMEN1, TMEM210, ID1, TLR9, CXCL12, CHRNA4, PATL1, IGLL5, TNFRSF17
Column: 41467_2019_9710_MOESM4_ESM.xlsx-Sheet1-Unnamed_3
Caption: growth of BPDCN, we analyzed the gene expression profiles of two distinct RUNX2 KD CAL-**1**  Supplementary Data 1

Paper: PMC6458132
